Source: Rummagene, which extracts columns of genes from supplementary tables. Genes are given as human symbols even where the study used another organism, and not in the table's order.

Genes (1866): A2M, AARS1, AARSD1, ABCC1, ABCD3, ABCE1, ABCF2, ABHD14B, ABHD16A, ABI1, ABI3BP, ABLIM3, ABR, ACAA1, ACAA2, ACADVL, ACAT1, ACAT2, ACLY, ACO1, ACO2, ACOT13, ACOT2, ACOT7, ACOT9, ACOX1, ACP1, ACSL3, ACSS2, ACTA1, ACTC1, ACTN3, ACTN4, ACTR1A, ACTR1B, ACTR3, ADAM10, ADAM23, ADAMTS1, ADAMTS13, ADAMTS2, ADAMTS5, ADAMTSL1, ADAMTSL4, ADCY9, ADD1, ADD3, ADGRL2, ADI1, ADK, ADPGK, ADRM1, ADSS2, AEBP1, AFAP1, AFG3L2, AFP, AGL, AGPAT1, AGPS, AGRN, AHCY, AHCYL1, AHNAK, AHSA1, AHSG, AIDA, AIFM1, AIMP1, AIP, AK1, AK2, AK3, AK4, AKAP12, AKR1A1, AKR1C1, AKR1C3, AKR7A2, AKT1, ALAD, ALB, ALCAM, ALDH16A1, ALDH18A1, ALDH1B1, ALDH1L2, ALDH3B1, ALDH4A1, ALDH7A1, ALDOA, ALDOB, ALG5, ALOX12, ANGPT1, ANGPTL2, ANGPTL4, ANGPTL6, ANK1, ANKFY1, ANKRD13A, ANKRD28, ANO6, ANP32B, ANPEP, ANTXR1, ANTXR2, ANXA2, ANXA5, ANXA6, AP1B1, AP2A1, AP2A2, AP2B1, AP2M1, AP3B1, AP3S1, APEH, APMAP, APOA1, APOC1, APOC3, APOE, APOF, APOL1, APOL2, APOM, APPL2, ARAF, ARAP1, ARCN1, ARF4, ARF6, ARFGAP1, ARFGAP2, ARG1, ARHGAP35, ARHGAP4, ARHGAP45, ARHGAP6, ARHGDIA, ARHGDIB, ARHGEF1, ARHGEF17, ARIH1, ARL15, ARL3, ARL6IP5, ARPC1B, ARPC2, ARPC3, ARPC4-TTLL3, ARPC5, ARRB1, ASAH1, ASAP1, ASL, ASMTL, ASNS, ASPH, ASS1, ATAD3A, ATAD3B, ATG3, ATIC, ATL3, ATOX1, ATP11B, ATP11C, ATP13A1, ATP13A3, ATP1A1, ATP1B3, ATP2A3, ATP2B1, ATP2B4, ATP2C1, ATP5F1A, ATP5F1B, ATP5F1C, ATP5F1D, ATP5IF1, ATP5MF-PTCD1, ATP5MG, ATP5MJ, ATP5PB, ATP5PD, ATP5PF, ATP5PO, ATP6V0D1, ATP6V1B2, ATP6V1H, ATP8A1, ATRN, ATXN10, ATXN2, B2M, B4GALT1, BABAM1, BAG2, BAG3, BAG5, BAG6, BAIAP2L1, BAK1, BAX, BCAP29, BCAP31, BCAT2, BCS1L, BDH2, BICD2, BID, BLVRB, BPNT1, BRK1, BSG, BST1, BTF3, BTK, BTN2A1, BZW1, C11orf68, C12orf75, C1GALT1C1, C1QA, C1QB, C1QBP, C1QC, C1R, C1S, C3, C4A, C4B, C4BPA, C4BPB, C5, C6, C6orf120, C7, C8A, C8B, C8G, C9, CA13, CA2, CACNA2D1, CACYBP, CADM1, CALCOCO2, CALD1, CALR, CALU, CAMK1, CAMK2D, CAMP, CAND1, CANX, CAP1, CAPN2, CAPRIN1, CAPZB, CARM1, CARMIL1, CARS2, CASP3, CAST, CAV1, CAVIN1, CAVIN2, CAVIN3, CBR1, CBS, CCDC25, CCDC47, CCL5, CCN1, CCNYL1, CCT2, CCT3, CCT5, CCT6A, CCT8, CD226, CD248, CD36, CD37, CD40, CD47, CD5L, CD9, CD99L2, CDC42, CDC50A, CDH11, CDH13, CDH2, CDH5, CDH6, CDIPT, CDK5, CDK5RAP3, CEMIP, CEMIP2, CERCAM, CERT1, CETP, CFH, CFHR1, CFHR2, CFHR3, CFHR5, CFL1, CFL2, CFP, CHCHD3, CHIA, CHMP1A, CHMP3, CHMP4B, CHMP6, CHORDC1, CHP1, CHUK, CIAO1, CIAO2B, CIB1, CISD2, CKAP4, CKB, CLDN3, CLDN5, CLDND1, CLEC11A, CLEC1B, CLIC4, CLINT1, CLIP1, CLMP, CLPTM1, CLTA, CLTB, CLTC, CLU, CMBL, CMIP, CMPK1, CMTM5, CNBP, CNDP1, CNN2, CNOT12, CNP, CNRIP1, CNTN1, COASY, COL10A1, COL11A1, COLEC10, COLEC11, COLGALT1, COMMD8, COMP, COMT, COPA, COPB1, COPB2, COPE, COPS2, COPS3, COPS4, COPS5, COPS6, COPS7A, COPS7B, COPS8, COPZ1, CORO1A, CORO1B, CORO1C, CORO7, COTL1, COX4I1, COX5B, COX6B1, COX7A1, COXFA4, CP, CPN1, CPNE8, CPT1A, CPT2, CRAT, CRELD1, CRIP2, CRTAC1, CRTAP, CRYAB, CRYZ, CS, CSDE1, CSE1L, CSK, CSNK2B, CSRP1, CST3, CSTA, CSTB, CTBP2, CTDSP1, CTHRC1, CTNNA1, CTNND1, CTPS1, CTPS2, CTSA, CTSB, CTSL, CTSZ, CTTN, CUL2, CUL3, CUL4B, CUTA, CXCR4, CYB561, CYB5B, CYB5R3, CYC1, CYFIP1, CYP1B1, DAB2, DAD1, DAG1, DARS1, DBN1, DBNL, DCAF7, DCPH1, DCTN1, DCTN2, DCTN5, DDAH1, DDB1, DDR2, DDT, DDX1, DDX19B, DDX3X, DDX3Y, DDX5, DECR1, DECR2, DENND3, DENND4C, DERA, DERL2, DGKA, DHCR7, DHRS7, DHX29, DIAPH1, DLG1, DMBT1, DNAJA2, DNAJB11, DNAJB4, DNAJC10, DNAJC13, DNAJC5, DNAJC7, DNASE1L1, DNM1, DNM2, DNPH1, DOCK11, DOCK7, DOK2, DOK3, DPM1, DPP3, DPP4, DPP9, DPYS, DPYSL2, DPYSL3, DRG1, DSC1, DST, DSTN, DTYMK, DUSP23, DYNC1H1, DYNC1I2, DYNC1LI2, DYNLL1, DYNLT1, ECE1, ECH1, ECHDC1, ECHS1, ECM1, ECPAS, EDC4, EEA1, EEF1A1, EEF1D, EEF1G, EEF2, EFEMP1, EFEMP2, EFHD2, EGFR, EHBP1L1, EHD2, EHD3, EHD4, EIF1AY, EIF2B1, EIF2B3, EIF2B4, EIF2S2, EIF2S3, EIF3A, EIF3B, EIF3C, EIF3D, EIF3E, EIF3F, EIF3H, EIF3K, EIF3M, EIF4A1, EIF4G3, EIF5, EIF5A, EIF5B, EIF6, ELMO1, ELMO2, ELMOD2, ELOB, ELOC, EMC1, EMC2, EMC3, EMC7, EMILIN1, EML2, EML3, EML4, ENAH, ENDOD1, EPB41L2, EPHA2, EPHX1, EPN1, EPRS1, EPS15, EPS8, ERBIN, ERGIC1, ERGIC3, ERLIN1, ERLIN2, ERO1A, ERP29, ERP44, ESAM, ESYT1, ETFA, ETFDH, EVA1B, EXOC3, EXOC4, EXOC5, EXOC7, EXT1, F10, F11, F11R, F13A1, F2, F2R, F7, FABP1, FABP5, FAF2, FAM114A1, FAM120A, FAM3C, FAP, FASTKD4, FBLN1, FCER1G, FCGBP, FCGR2C, FCN2, FCN3, FECH, FERMT2, FERMT3, FGA, FGB, FGG, FGL2, FH, FHL1, FHL2, FHL3, FHOD1, FIS1, FKBP10, FKBP11, FKBP2, FKBP3, FKBP4, FKBP9, FLII, FLNB, FLNC, FLOT1, FLOT2, FMNL3, FMOD, FN3K, FN3KRP, FOCAD, FRMD6, FRMD8, FSCN1, FST, FSTL1, FYB1, FYN, G3BP1, GADD45GIP1, GALK1, GALNT1, GALNT2, GALNT5, GANAB, GAPVD1, GBA1, GBE1, GBP1, GC, GCA, GCDH, GCLM, GCN1, GDI1, GDI2, GET3, GFM1, GFPT1, GFUS, GGT1, GIPC1, GIT1, GJA1, GLG1, GLIPR1, GLOD4, GLRX, GLRX3, GLS, GLTP, GLUD1, GMDS, GMFB, GNA11, GNAI1, GNAI3, GNAQ, GNAS, GNAZ, GNB4, GNE, GNG12, GNL1, GNPNAT1, GOLGA3, GOLM1, GOLPH3, GOT1, GP1BB, GP5, GP6, GP9, GPC4, GPI, GPLD1, GPR108, GPS1, GPX1, GPX3, GPX8, GRB2, GRHPR, GRK6, GRN, GRPEL1, GSDME, GSN, GSPT1, GSS, GSTK1, GSTO1, GTPBP2, GUCY1B1, GUK1, GYG1, GYPC, H2BC11, HABP2, HACD3, HACL1, HACL2, HADH, HADHA, HADHB, HAPLN1, HARS1, HAS1, HBA1, HDLBP, HEATR5A, HEBP1, HECTD3, HERC1, HERC4, HEXA, HEXB, HGFAC, HIBADH, HIBCH, HINT1, HINT3, HK1, HK2, HLA-B, HM13, HMOX2, HNRNPAB, HNRNPC, HNRNPD, HNRNPF, HNRNPH1, HNRNPH3, HNRNPK, HNRNPL, HNRNPM, HNRNPR, HP, HPCAL1, HPR, HPSE, HSD17B10, HSD17B11, HSD17B12, HSD17B4, HSDL2, HSP90AA1, HSP90AB1, HSP90B1, HSPA2, HSPA4, HSPA5, HSPA8, HSPA9, HSPB1, HSPBP1, HSPD1, HSPH1, HTATIP2, HTRA1, HTT, HUWE1, HYCC1, HYOU1, IARS1, IARS2, IDE, IDH3A, IDH3B, IER3IP1, IGBP1, IGF1, IGF2, IGF2BP2, IGF2R, IGFALS, IGFBP2, IGFBP6, IGLL5, IKBIP, IKBKB, IKBKG, IL1RAP, IL6ST, ILK, IMMT, IMPDH1, IMPDH2, INHBC, IPO4, IPO5, IPO7, IQGAP1, IQGAP2, ISLR, ISOC2, IST1, ITGA1, ITGA2B, ITGA4, ITGA5, ITGA6, ITGA7, ITGB1, ITGB3, ITGBL1, ITIH2, ITIH3, ITPA, IVD, JAK1, JAM3, JCHAIN, KALRN, KARS1, KCNA3, KCNMA1, KDSR, KHDRBS1, KIAA0513, KIDINS220, KIF13B, KIF23, KIF2A, KIF5B, KLC2, KLKB1, KPNA3, KPNA4, KPNA6, KPNB1, KRT14, KRT6A, KRT7, KYAT3, L3HYPDH, LACTB, LAMB1, LAMP1, LAMP2, LARS1, LASP1, LBP, LCP1, LDHA, LDLR, LEPROT, LGALS1, LGALS3, LGALS3BP, LHFPL2, LIMA1, LIMS1, LIMS2, LIN7A, LLGL1, LMAN1, LMAN2, LMBRD2, LMCD1, LMF2, LMNA, LMNB1, LMO7, LNPEP, LNPK, LOC102724971, LONP1, LOX, LPAR1, LPL, LPP, LRBA, LRCH3, LRP1, LRPAP1, LRPPRC, LRRC17, LRRC59, LRSAM1, LSM12, LTA4H, LTBP1, LTF, LUM, LY6G6F, LYN, LYPLA1, LYPLAL1, LYZ, M6PR, MACF1, MAGT1, MAN1A1, MAN2C1, MANF, MAP1A, MAP1B, MAP1LC3B2, MAP2K1, MAP2K2, MAP3K5, MAP4, MAP4K2, MAP4K4, MAPKAPK2, MAPRE2, MASP1, MASP2, MAT2A, MBOAT2, MBOAT7, MCCC2, MCTS1, MCU, MDH1, MDH2, MEAK7, MECR, MED17, MELTF, MFAP2, MFF, MFSD1, MFSD2B, MICAL2, MICOS10, MICOS13, MIEF1, MIF, MINDY1, MINK1, MLEC, MMRN1, MMS19, MOGS, MPDU1, MPIG6B, MPRIP, MRC2, MRGPRF, MRPL1, MRPL21, MRPL3, MRPL44, MRPL47, MRPL49, MRPS14, MRPS16, MRPS22, MRPS9, MSN, MST1, MT-CO2, MT1F, MTCH1, MTCH2, MTDH, MTHFD1L, MTHFD2, MTOR, MTPN, MTX2, MVP, MXRA7, MXRA8, MYADM, MYCT1, MYDGF, MYG1, MYH14, MYL12A, MYL6, MYLK, MYO10, MYO1B, MYO1C, MYO1D, MYO1E, MYO6, MYO9B, MYOF, NAA10, NAA15, NAA35, NACA, NADK2, NAGK, NANS, NAP1L4, NAPG, NAPRT, NARS1, NBEAL2, NCAM1, NCDN, NCEH1, NCK2, NCKAP1, NCKAP1L, NCLN, NCSTN, NDUFA12, NDUFA6, NDUFA8, NDUFA9, NDUFB10, NDUFB11, NDUFB4, NDUFB5, NDUFB7, NDUFB9, NDUFS1, NDUFS2, NDUFS3, NDUFS7, NDUFS8, NDUFV1, NDUFV2, NECTIN2, NEDD8-MDP1, NEK7, NEK9, NFKB2, NHERF1, NIBAN1, NIBAN2, NIPSNAP3A, NME1-NME2, NME3, NNMT, NNT, NOMO1, NONO, NPC1, NPEPPS, NPLOC4, NPM1, NPTN, NQO1, NRAS, NRDC, NRGN, NSF, NTMT1, NUCB1, NUCB2, NUCLEOLIN, NUDC, NUDT16, NUDT5, NUMB, NUP93, OAS3, OAT, OLA1, OLFML3, OMD, OPA1, OPTN, ORAI1, OSBP, OSBPL8, OSTC, OSTF1, OTUB1, OXA1L, OXCT1, OXSR1, P2RX1, P3H1, P3H3, P3H4, P4HA1, P4HA2, P4HB, PA2G4, PABPC1, PABPC4, PACSIN2, PACSIN3, PAFAH1B1, PAFAH1B2, PAICS, PAK2, PALLD, PALM2AKAP2, PAPSS2, PARK7, PARP4, PARVA, PARVB, PBDC1, PBXIP1, PC, PCBD1, PCBP1, PCBP2, PCK2, PCLO, PCMT1, PCNA, PCOLCE2, PCYOX1, PDCD10, PDCD6IP, PDE5A, PDGFRA, PDGFRB, PDHA1, PDHB, PDIA3, PDIA4, PDIA6, PDLIM2, PDLIM4, PDLIM5, PDXK, PEA15, PEBP1, PECAM1, PEF1, PELO, PEPD, PEX11B, PF4V1, PFDN1, PFDN2, PFDN5, PFKL, PFKM, PFN1, PFN2, PGAM1, PGK1, PGM1, PGM3, PGP, PGRMC1, PGRMC2, PHB1, PHB2, PHGDH, PHLDB1, PHPT1, PI4K2A, PICALM, PIEZO1, PIGR, PIGS, PIK3CB, PIK3CG, PIK3R1, PIK3R4, PIP4P2, PITRM1, PKM, PKN1, PLA2G4A, PLAA, PLAUR, PLBD2, PLCB4, PLCD1, PLCG2, PLD3, PLEC, PLEK, PLIN3, PLOD1, PLOD2, PLOD3, PLP2, PLPP3, PLS3, PLSCR1, PLSCR4, PLXDC2, PLXND1, PMM2, PMPCB, PMVK, PNPLA6, PODXL, PON1, PON2, POR, POTEF, PPA1, PPA2, PPARD, PPFIBP1, PPIA, PPIB, PPIC, PPP1CB, PPP1R12A, PPP1R18, PPP2CB, PPP2R1A, PPP2R5C, PPP2R5D, PPP2R5E, PPP3CB, PPP4R1, PRAF2, PRDX1, PRDX2, PRDX3, PRDX4, PRDX5, PREP, PRG4, PRKACB, PRKAR1A, PRKAR2A, PRKAR2B, PRKCA, PRKCB, PRKCD, PRKCQ, PRKCSH, PRKDC, PRKG1, PRKRA, PRMT1, PRMT5, PROC, PROS1, PROSER2, PRPS1, PRPS2, PRPSAP1, PRSS23, PRTFDC1, PSAP, PSAT1, PSD3, PSEN1, PSMA1, PSMA2, PSMA5, PSMB1, PSMB10, PSMB2, PSMB5, PSMB6, PSMB8, PSMB9, PSMC1, PSMC2, PSMC3, PSMC4, PSMC5, PSMD1, PSMD13, PSMD14, PSMD2, PSMD3, PSMD4, PSMD6, PSME1, PSME2, PSTPIP2, PTBP1, PTCD3, PTGES, PTGES2, PTGIS, PTGS1, PTP4A2, PTPA, PTPN11, PTPN12, PTPN23, PTPN6, PTPN9, PTPRA, PTPRC, PTPRG, PTPRJ, PTTG1IP, PTX3, PURA, PVR, PXDN, PXN, PYCR1, PYGL, PZP, QDPR, QSOX1, RAB10, RAB11B, RAB11FIP5, RAB13, RAB18, RAB1A, RAB21, RAB23, RAB27B, RAB2A, RAB31, RAB34, RAB35, RAB37, RAB3C, RAB3GAP2, RAB4A, RAB5A, RAB5C, RAB6B, RAB7A, RAB8A, RAB8B, RABEP2, RABGAP1, RABGGTA, RAC1, RACGAP1, RACK1, RAD23B, RAI14, RALA, RALB, RANBP1, RANGAP1, RAP1B, RAP1GAP2, RAPH1, RARS1, RASA1, RASA3, RASGRP2, RBBP9, RBP4, RCN1, RCN2, RCN3, RDX, RECQL, REEP5, RELCH, RER1, RETN, RETSAT, RGN, RGS10, RGS18, RGS6, RHOA, RHOQ, RHOT2, RIC8A, RIDA, RILPL1, RNF14, RNF213, RNH1, RNPEP, RO60, ROCK1, ROCK2, RPL10, RPL10A, RPL11, RPL12, RPL13, RPL13A, RPL14, RPL15, RPL17, RPL18, RPL18A, RPL19, RPL21, RPL22, RPL22L1, RPL23, RPL23A, RPL24, RPL26, RPL27, RPL27A, RPL28, RPL3, RPL30, RPL31, RPL32, RPL34, RPL35, RPL35A, RPL36, RPL36A, RPL36AL, RPL37, RPL38, RPL4, RPL5, RPL6, RPL7, RPL7A, RPL8, RPL9, RPLP0, RPLP1, RPLP2, RPN1, RPN2, RPS10-NUDT3, RPS11, RPS12, RPS13, RPS14, RPS15, RPS15A, RPS16, RPS18, RPS19, RPS2, RPS20, RPS21, RPS23, RPS24, RPS25, RPS26, RPS27L, RPS28, RPS3, RPS4X, RPS4Y1, RPS5, RPS6, RPS7, RPS8, RPS9, RPSA, RRAD, RRAGB, RRAGC, RRAS, RRAS2, RRBP1, RSU1, RTCA, RTCB, RTN4, RTRAF, RUSF1, RUVBL1, S100A10, S100A11, S100A16, S100A4, S100A6, SAA2-SAA4, SAMD9, SAMM50, SBDS, SCAMP1, SCARB2, SCFD2, SCO1, SCP2, SCRIB, SCRN1, SCYL1, SDCBP, SDF2, SDHA, SDHB, SEC11A, SEC13, SEC22B, SEC23A, SEC23IP, SEC24C, SEC24D, SEC31A, SEC61A1, SEC61B, SEC62, SEC63, SEL1L, SELENOF, SELENOP, SELP, SEMA3C, SEPTIN10, SEPTIN11, SEPTIN6, SEPTIN7, SERBP1, SERINC1, SERPINA3, SERPINA4, SERPINB1, SERPINB3, SERPINB8, SERPINB9, SERPINC1, SERPINE1, SERPINE2, SERPINF1, SERPINF2, SERPING1, SERPINH1, SETD7, SFXN1, SFXN3, SGPL1, SGTA, SH3GL1, SH3GLB1, SHMT2, SIRPA, SKAP2, SKP1, SLC12A4, SLC12A6, SLC12A9, SLC16A2, SLC16A7, SLC1A4, SLC1A5, SLC25A1, SLC25A13, SLC25A20, SLC25A22, SLC25A24, SLC25A3, SLC25A4, SLC25A5, SLC25A6, SLC27A4, SLC2A3, SLC30A1, SLC30A7, SLC35B2, SLC38A1, SLC38A5, SLC39A14, SLC3A2, SLC43A3, SLC44A1, SLC44A2, SLC4A7, SLC6A9, SLC7A1, SLC7A5, SLC7A6, SLC9A7, SLFN14, SLIRP, SLIT2, SLK, SLMAP, SMS, SMYD5, SND1, SNF8, SNTB2, SNUPN, SNX1, SNX12, SNX17, SNX3, SNX5, SNX6, SOD2, SORD, SPAG9, SPARC, SPCS1, SPCS2, SPCS3, SPHK1, SPOCK1, SPP2, SPR, SPRR3, SPTAN1, SPTB, SPTBN1, SQOR, SQSTM1, SRC, SRGAP2, SRI, SRM, SRMS, SRP54, SRP68, SRP72, SRPRA, SRPX, SRSF7, SSBP1, SSR1, SSR3, SSR4, ST13, ST3GAL6, STAT1, STAT5A, STC2, STING1, STIP1, STK26, STK3, STK38, STK39, STOM, STOML2, STON2, STRAP, STRN, STRN3, STT3A, STT3B, STX11, STX12, STX4, STXBP1, STXBP2, STXBP3, STXBP5, SUCLA2, SUCLG1, SUCLG2, SUGT1, SULT1A3, SUMO2, SUN2, SUPT5H, SUSD1, SYDE1, SYK, SYNCRIP, SYNE2, SYTL4, SYVN1, TAF15, TAGLN, TALDO1, TANGO2, TAOK3, TARS1, TAX1BP3, TBC1D13, TBC1D15, TBC1D17, TBC1D2, TBCB, TBCE, TBK1, TBXAS1, TCIRG1, TCP1, TECR, TES, TFRC, TG, TGFB1, TGFB1I1, TGM2, THBS1, THBS2, THBS4, TICAM2, TIGAR, TIMM44, TIMP1, TIMP2, TIMP3, TIPRL, TJP1, TKFC, TKT, TLN2, TM9SF4, TMED10, TMED2, TMED8, TMEM109, TMEM165, TMEM33, TMEM43, TMOD2, TMTC3, TMX1, TMX3, TNC, TNPO3, TNS1, TNS3, TNXB, TOM1, TOMM22, TOMM34, TOMM70, TOR1A, TOR1AIP1, TOR1AIP2, TOR1B, TP53I11, TP53I3, TPBG, TPD52L2, TPI1, TPM1, TPM2, TPM3, TPM4, TRAM1, TRAP1, TRAPPC2L, TRAPPC3, TREML1, TRIM3, TRIO, TRIOBP, TRIP10, TRPM4, TRPV2, TSPAN14, TSPAN15, TSPAN32, TSPAN33, TSPAN4, TSPAN6, TSPAN9, TSPO, TST, TTC27, TTC7B, TTLL12, TTYH3, TUBA1A, TUBA4A, TUBA8, TUBB, TUBB1, TUBB3, TUBB4B, TUBB6, TUBGCP3, TUSC3, TWF1, TWF2, TXLNA, TXNDC12, TXNDC17, TXNDC5, TXNDC9, TXNRD1, TYMP, U2AF1, UACA, UAP1, UAP1L1, UBA1, UBA5, UBASH3B, UBE2D3, UBE2L3, UBE2M, UBE2Z, UBLCP1, UBR1, UBTD2, UCHL1, UCHL3, UFM1, UGDH, UGGT1, UGP2, UNC13D, UPF1, UQCRC1, UQCRC2, UQCRFS1, UROD, USO1, USP14, USP15, USP24, USP5, USP9X, UTRN, VAMP1, VAMP3, VAMP5, VAMP8, VANGL1, VAPB, VARS1, VASP, VAT1, VAV1, VCAM1, VCP, VDAC1, VDAC2, VDAC3, VIM, VKORC1L1, VPS11, VPS13A, VPS13C, VPS16, VPS18, VPS26A, VPS36, VPS45, VPS4A, VPS4B, VPS50, VTA1, VTN, VWF, WARS1, WASF2, WASHC4, WASHC5, WBP2, WDR1, WDR13, WDR77, WLS, WNT5A, WNT5B, XPO1, XPOT, XRCC5, XRCC6, YARS1, YBX1, YES1, YKT6, YWHAE, YWHAG, YWHAH, YWHAQ, YWHAZ, ZMPSTE24, ZNF185, ZYX, ZZEF1
Column: JEX2-3-e159-s003.xlsx-Upset_results-elements

Genes (10): ACTR1A, ACTR3, ARPC2, ARPC5, CAPZB, EEF1G, NRAS, PRKCA, PSMD14, RHOA
Column: JEX2-3-e159-s003.xlsx-Hub_genes-HS_vs_SU

Genes (9): ACO1, B4GALT1, CA13, IKBKG, PIGR, STAT5A, TGFB1, WNT5A, YES1
Column: JEX2-3-e159-s003.xlsx-Hub_genes-SU_vs_HS; JEX2-3-e159-s001.xlsx-Hub_genes_SU_vs_HS-Genes

Genes (10): ATP5F1A, COX4I1, COX5B, CYC1, NDUFA9, NDUFS2, NDUFS3, NDUFS7, NDUFS8, UQCRC2
Column: JEX2-3-e159-s003.xlsx-Hub_genes-HS_vs_UC

Genes (10): ADAMTS1, APOE, C1QA, C3, CSK, GRB2, GSN, PTPN12, PTPRC, SELP
Column: JEX2-3-e159-s003.xlsx-Hub_genes-UC_vs_HS

Genes (9): CDH11, CDH2, HNRNPD, PDGFRB, PLAUR, RETN, SPARC, TIMP2, VCAM1
Column: JEX2-3-e159-s003.xlsx-Hub_genes-SU_vs_UC

Genes (10): APOA1, APOF, ELOC, GP1BB, HLA-B, HTATIP2, PROC, PRPS2, PTGS1, SLC12A6
Column: JEX2-3-e159-s003.xlsx-Hub_genes-UC_vs_SU

Genes (20): AFP, CHCHD3, COMP, CYB5B, FABP1, FGL2, GNAS, MRPL3, MT1F, MXRA7, NCAM1, NDUFB11, NDUFB5, NUP93, PCLO, PPARD, RPL37, SLC38A5, TAF15, THBS4
Column: JEX2-3-e159-s003.xlsx-Top_10_DEPs-Top_10DEPs

Genes (12): ATP5MJ, CFHR3, CYP1B1, IKBIP, INHBC, LMNB1, PMPCB, RPL35, RPL36AL, S100A6, SMYD5, SSR1
Column: JEX2-3-e159-s003.xlsx-Top_10_DEPs-Unnamed_3

Genes (12): AFP, CHIA, CLDN5, FABP1, FGL2, GLIPR1, MT1F, NCAM1, OMD, PCLO, PPARD, SAMD9
Column: JEX2-3-e159-s003.xlsx-Top_10_DEPs-Unnamed_6

Genes (11): ACSS2, APOA1, DDX5, ELOC, GP1BB, HLA-B, PFKL, PROC, PRPS2, PTGS1, SLC7A5
Column: JEX2-3-e159-s001.xlsx-Unique_UC_vs_SU-Genes

Genes (7): ACTR1A, ACTR3, EEF1G, NRAS, PRKCA, PSMD14, RHOA
Column: JEX2-3-e159-s001.xlsx-Hub_genes_HS_vs_SU-Genes

Genes (7): ACTR1A, ARPC2, CAPZB, NRAS, PRKCA, PSMD14, RHOA
Column: JEX2-3-e159-s001.xlsx-Hub_genes_HS_vs_SU-Unnamed_9

Genes (5): ARPC2, ARPC5, PRKCA, PSMD14, RHOA
Column: JEX2-3-e159-s001.xlsx-Hub_genes_HS_vs_SU-Unnamed_10

Genes (8): APOE, C1QA, C3, CSK, GRB2, GSN, PTPRC, SELP
Column: JEX2-3-e159-s001.xlsx-Hub_genes_UC_vs_HS-Genes

Genes (5): C1QA, GRB2, GSN, PTPRC, SELP
Column: JEX2-3-e159-s001.xlsx-Hub_genes_UC_vs_HS-Unnamed_9

Genes (7): APOA1, ELOC, GP1BB, HLA-B, PROC, PRPS2, PTGS1
Column: JEX2-3-e159-s001.xlsx-Hub_genes_UC_vs_SU-Genes

Paper: PMC11212298 (part 2 of 2)
